Paper: PMC10542381
Gene lists read by software from the paper's tables and supplementary files (Rummagene). Names were converted to human gene symbols, whatever the organism studied; row order is not kept.

Column: 41419_2023_Article_6169.nxml--HAT
Caption: To identify the key factor mediating the acetylation of Lys45**1**  GPS predicts the acetylases of lys451 in SMAD2CREBBPKAT2BHAT1KAT2AEP300
Genes (5): HAT1 CREBBP KAT2B EP300 KAT2A
